Paper: PMC4693025
Source: Rummagene, which extracts columns of genes from supplementary tables. Genes are given as human symbols even where the study used another organism, and not in the table's order.

Column: SCI2016-9601493.nxml--Gene
Caption: activation, mRNA expression of the receptors and ligands from the EGF system was determined (**Table 1**)  The mean mRNA expression ratio of HER1, HER2, HER3, and HER4 receptors for the EGF system and the ligands AR, EPI, and HB for the parental cell line hMSC-TERT4 and the derived clonal cell line hMSC-TERT20-CE8 with the ability to form sarcoma-like tumours in mice. All expressions levels are normalized to reference gene B2M. The numbers in bold represent the gene that exhibits significant changes when comparing hMSC-TERT20-CE8 with the parental cell line hMSC-TERT4hMSC-TERT4nHER1HER2HER3HER4AREPIHB
Genes (6): AR, EGFR, ERBB2, ERBB3, ERBB4, TFPI
